Source: Rummagene, which extracts columns of genes from supplementary tables. Genes are given as human symbols even where the study used another organism, and not in the table's order.

Genes (6): IL10, IL17A, IL2, IL4, IL5, IL6
Column: oncotarget-07-26653.nxml--Cytokine_pg_ml
Caption: Cytokine multiplex analysis of serum from naive and B16 injected miceIL-10IL-6IL-1αIL-2IL-5GM-CSFIFNγIL-17IL-4TNFα

Paper: PMC5042005
